Source: Rummagene, which extracts columns of genes from supplementary tables. Genes are given as human symbols even where the study used another organism, and not in the table's order.

Genes (7): TP53 PALB2 ATM MUTYH BRIP1 RAD50 BRCA2
Column: NIHMS912102-supplement-Supplemental_Table_2_Cohort_Summary.docx-0-2nd_Pathogenic_Mutation
Caption: be germline had evidence of overt hematological neoplasia as a likely cause of ACE (**Supplemental Table 2**)

Paper: PMC5976505
